Paper: PMC8850031
Source: Rummagene, which extracts columns of genes from supplementary tables. Genes are given as human symbols even where the study used another organism, and not in the table's order.

Column: BMRI2022-5593619.nxml--Gene_name
Caption: significantly enriched in the recurrence-free group and were negatively associated with gastric cancer recurrence (**Table 3**)  Potential driver genes significantly associated with gastric cancer recurrence and verified by Fisher's exact testENSG00000155657ENSG00000137812ENSG00000039537ENSG00000179915ENSG00000250709ENSG00000133703ENSG00000005379ENSG00000007174ENSG00000116871ENSG00000176771ENSG00000046889ENSG00000157106ENSG00000149115ENSG00000005471ENSG00000171094ENSG00000124788ENSG00000148219ENSG00000221843ENSG00000132357ENSG00000186510ENSG00000117724
Genes (20): ABCB4 ALK ASTN2 ATXN1 C6 CARD6 CCDC169-SOHLH2 CENPF CLCNKA CNOT12 DNAH9 KNL1 KRAS MAP7D1 NCKAP5 NRXN1 PREX2 SMG1 TSPOAP1 TTN

Column: BMRI2022-5593619.nxml--Ensembl_ID
Genes (21): ABCB4 ALK ASTN2 ATXN1 C6 CARD6 CCDC169-SOHLH2 CENPF CLCNKA CNOT12 DNAH9 KNL1 KRAS MAP7D1 NCKAP5 NRXN1 PREX2 SMG1 SPATA31H1 TSPOAP1 TTN
